Paper: PMC12332925 (part 2 of 2)
Gene lists read by software from the paper's tables and supplementary files (Rummagene). Names were converted to human gene symbols, whatever the organism studied; row order is not kept.

Column: BLOODA_ADV-2025-016002-mmc5.xlsx-maf_snv_data-HGNC_ID
Genes (1644): TNF, CLSTN1, ACSL1, COL11A2, DEF6, FANCE, PRKDC, RAB14, ISOC1, SCLT1, TMOD4, TCF15, DHX33, SALL1, HELZ2, PRRC2B, PTEN, SPIDR, OR14A2, ZNF510, SUSD5, L3MBTL3, DLG2, ZMIZ2, EXPH5, ID3, COL21A1, NFKBIE, JAKMIP3, MYC, IPMK, THOC6, M6PR, ASH1L, HES5, HERC2, LFNG, ADAMTS8, HM13, SLITRK5, DHRS13, FBXO15, CHN2, RBMXL3, ITIH4, ERBB2, ZNF229, MYOF, UBN2, FCHSD1, ZNF618, MYO15B, PRRC2C, PCBP4, PIK3R1, GATC, SCML2, CEACAM16, GXYLT2, NR3C1, LGI3, SLC4A10, C3orf80, POMGNT1, KL, ALK, UBQLN3, NT5DC1, TMEM131L, MEF2B, FLRT2, RPGRIP1, KCNA4, USP17L22, SPATA31E1, PKHD1, IFT122, GNL3L, SVEP1, UBE2A, ZNF324, LONRF3, SIT1, ACOT12, ZNF16, AFAP1, IFNGR1, MAK, NLRP3, EDRF1, TEX55, ZNF512B, H2AC16, TRIP12, AXIN2, LIMCH1, SRI, FAT2, SH3TC2, TLR4, GAA, LEF1, TMEM175, OR1Q1, NIT2, ARAP1, ANKRD42, LRRN4, MEIOSIN, FRMPD4, DDC, WWC3, FAM43A, CFAP46, KMT2C, ARHGAP4, AFF3, IL17RC, CNKSR3, ATP4A, C1QL3, SPOP, TCF25, C19orf25, EIF3A, CCBE1, DLG3, RAMACL, OLFML1, TMEM14B, STK11, KIAA1549, NFE2, ATP1B4, LCLAT1, MYL7, TBC1D32, TENM4, DIP2C, SMO, ASXL1, ARHGEF6, PMS1, LTBP1, ZEB1, GRIN2A, CASS4, EMC2, ZBED8, PIK3C2A, PLK1, MARK2, PCDHGB1, VPS13B, URB1, ACOT11, SPEG, SERPINE3, TCAF1, NFE2L2, DNAAF8, OR2G2, SOCS1, CD84, NF2, ADCY3, SACS, LEFTY1, MGAM2, LOXL4, PTPRD, MMP8, ALDH18A1, TMEM200C, CEP170, SEC24B, ACD, KLHL21, USPL1, NLGN4X, DCX, YIPF5, F8, ASXL2, CDK13, STAG3, H2AC15, MID1, SLC49A4, RBBP6, DNAH10, NUDT22, RFC1, CCT5, ABCC5, TOPBP1, H2AC6, PACSIN1, SRL, CEACAM1, IGIP, ADCY8, LSMEM2, TAP1, CNGB3, CCND3, SKIC2, SACK1A, ZNF521, ZNF677, TERT, IRAK1, KDM6A, OR56A3, NCBP2AS2, UVSSA, ZFX, CDKL5, HEATR5B, SERPINB13, TNFRSF9, ANGPTL2, ZNF486, MTM1, POLE, STAB2, CRIPTO, KANSL1, CFAP69, STAT3, DRD4, KRI1, RHBDF1, ABCB4, MROH7, RBPMS, AGAP3, MPND, UNC50, SRCAP, ZEB2, STK32B, PYGB, OR52J3, RSF1, STAP1, GNL2, CBR4, USP17L7, SMG5, MPEG1, EZH2, FZD1, CD80, KIAA0586, GAL3ST1, PDCD1LG2, DAZAP1, PTPRQ, EPN1, ANKRD50, CTU2, XKR6, GOLGA7, TCHH, RNF43, ABL1, KCP, HEG1, SLC29A3, L1CAM, ITGAE, PAK5, FAM47A, SPN, BCOR, HLA-DMB, SLC6A3, ATP10D, GPR101, HRNR, TESK2, GRIN1, FREM1, CRTC3, CNTN5, CDK20, PCDH11X, C10orf90, RFXAP, ATR, OR4Q2, ARMC5, SOX9, NECAB1, ZNF182, HBP1, HSPB8, DENND4C, ST8SIA1, BRCA1, PHF7, LYN, NOL9, SV2C, GPRC5D, USP37, MPST, PRKCB, ADNP, OGFOD3, MEX3C, MTCL2, RAG2, OXGR1, MBTPS2, POLR3B, MST1R, CILP2, METTL8, TPO, LAMB4, LPA, ZNF786, ERBB4, PAPPA, ATM, LYST, DDX3X, MOV10L1, USP49, UCN, SOX17, SLC9A4, LDLR, ADAMTS19, STK31, HNRNPF, SCUBE2, FBXL2, PCDHA13, MEGF6, CLCN4, CDKN2A, POMGNT2, SYNM, STX4, SLC13A4, PACS2, TAF4B, EGF, NAA80, ETS1, MED12, KIAA0232, CD274, GNAQ, COL22A1, FZD9, IKBKB, ORC1, TOPORS, PTGFRN, ARID1A, MYO1B, PELI1, CFAP47, KDM5C, GRID2IP, ZNF189, ETV6, RAD50, PRRC2A, LHFPL5, DKK2, MRNIP, SUSD1, CSPG4, KCTD17, SOWAHB, FASN, CLIP1, OR51T1, RFTN1, DAAM1, AVL9, NPIPA2, ARHGAP6, SOX1, TOGARAM2, SAMD9, ALPL, GATB, ATG4C, PPP1R3A, TWNK, PDGFRB, CDC50A, TRERF1, JUNB, PKP4, PARM1, CLASP2, TSC1, BRAF, COG5, CADPS2, ERCC6L2, EIF2S3B, GRK4, ANO8, OSCAR, HIP1R, NCOA2, PIWIL4, CROCC, RECQL4, KCNU1, GRIN2D, TFF2, HECTD4, KIF3C, CDCA2, XPNPEP2, CEP290, TRRAP, CDH8, MYCBPAP, NID2, ARHGAP30, RIPK4, GPR34, TRIM71, PGLYRP1, COX18, ADAMTS18, PDE4B, PRAMEF17, DCAF8L2, CIRSR, CFAP36, MUC2, PLA2G4A, PLAT, PDZRN3, TSHZ2, MPL, RIF1, PSMB7, IFT54, TACC3, SCUBE1, YTHDC1, ADGRA2, TSHZ3, MID2, TANC2, ACOD1, HTRA4, CRB2, SMYD3, GABRA6, NEK8, DHX29, AZIN1, TTLL4, PCNX2, CPXM2, ATP1A4, TMEM47, GTPBP4, KDM3B, EIF4EBP3, SLC44A2, GRM6, GLRA3, RP1L1, AKAP11, FRK, DDX31, DHX38, MPP2, BCL2, CFAP74, CD40, AMH, CHMP4C, ADGRF3, SUSD2, RHPN1, UBQLN1, BHMT, MTDH, CASP8, MAMLD1, IGF2R, RAD54L2, WDFY3, MRPS18A, TCERG1L, NOD2, HVCN1, DCBLD2, NUP210L, NUP214, HHLA1, S1PR5, INSRR, INPP5E, ARC, SLC3A1, NUDCD3, DAG1, SMARCA2, MUCL3, HUWE1, HLA-DMA, BTNL8, PXDN, CHRM2, ADRA1D, ATP2B1, TEX9, NOX3, CSF1, CLDN23, CCT7, TIGD3, GPATCH8, ZSWIM6, GADD45B, AP1M2, CD68, ASMTL, EPPK1, SOX4, CREBBP, NBEAL2, NDOR1, FGFR2, APBA1, ZNF696, B2M, ZHX1, LRP1, FRMD1, AIF1, FLNC, IL6, CBL, NDST4, FZD6, GRIA1, IRF8, CARD11, DNAI1, TLN1, KIF24, ZNF536, CAMTA2, SLC16A10, CTNND2, CCNE2, RINT1, MATK, COL7A1, KLHDC7B, DNAH12, MTMR7, ZNF644, LPO, JAKMIP1, C16orf96, HERC3, HOXD1, RAET1G, EVPL, SH3RF1, FRMPD1, ST6GALNAC6, SMAD4, UTP4, DEPDC5, FILIP1L, TMC1, SLC20A2, ROS1, PRP4K, FASTK, SF3A1, GNAS, TRIM37, BAZ2A, LYRM2, TMSB4X, COL10A1, TBCK, TNN, FOXC1, NEU4, LEPROT, TRAF7, IRS4, KCNJ15, CNGA2, SETD1B, HOXA1, CDH23, VSIG4, BGN, CFAP61, ADAT3, ENTPD8, COL5A1, AGPAT2, NRAS, HTR1A, EDN1, ALDH8A1, FBXL4, CCKBR, NCDN, TNK2, FYN, PDZD2, CNPY3, USP13, FGFR3, ESYT3, RELN, RC3H1, PTK2B, TRIOBP, USP31, KLHL6, TMEM209, ZNF830, SPSB3, AK7, TENM2, ZNF831, PPARGC1A, KCTD13, NFKBIB, MYOC, TRPM3, IPO8, PPM1B, METTL17, ANKS1A, SHE, CSPP1, MALT1, HS6ST2, ZNF335, PLA2G4F, MAGEF1, ARID3C, RBIS, SPTA1, PHLDA2, FIGN, PDCD2, CNKSR1, BCL11A, TEK, KLHL4, OR4M2B, SEC16A, NFKBIZ, MRPL57, DNMT1, DOCK8, TMEM132D, TNFRSF1A, P2RY6, SLC29A4, LAMP1, ZNF529, SLC38A10, TNFRSF14, TMC2, ADAM28, VMP1, USP42, NLGN1, TIGIT, PTPN21, FAM32A, GABRB1, KRABD3, TCP11X2, ITFG2, THSD7A, MAPK10, HAO2, UBR5, KIF6, SHROOM3, SELENOT, ACVR1B, PDCD11, DUSP18, ZNF804A, EMX1, KCNT2, ENTPD1, PCOLCE2, BRD10, DTD2, TOX, PLEKHO2, TRIM38, BRCA2, SORBS2, MTIF3, PCDHA12, ID2, PCNT, GSX2, SPIB, KLHL23, CDHR1, STARD8, TMX1, ARID2, FAAP24, ARID5B, SIGLEC7, ADAMTS5, SLC27A1, MET, ZSCAN26, FOXP3, NRL, KRT86, L3MBTL4, GMCL2, NAT8, CEBPA, SATB1, PLIN4, CEP112, RPRM, MPRIP, BMP2, STAT6, NR1H2, FIGNL1, CPSF1, RET, DUSP11, MAN2B2, CHD7, SLC34A3, PCDHB9, TACC2, INO80D, GTF3C4, NOP9, CACNG8, PIM1, NPTX2, RBM47, MTCL1, LRRC53, SLC1A3, XYLT2, EIF2A, LTN1, UBR4, CYB5D2, MCM3AP, DGCR2, TRPC4, TMEM132A, OR6K3, EN2, SF3B1, EML6, SPMIP4, PNLDC1, DDX49, RBM28, STIL, CCR7, C19orf44, WEE1, NEFL, BARX1, AGL, PDE1C, CIART, GNA11, PTAR1, H2AC17, HEATR1, ACTB, ARHGEF5, N4BP2, PPP1R3B, RXFP3, SLITRK2, SPTAN1, EVC2, NUP210, DNAH9, KIAA1210, SYS1, PCLO, PCDHGA4, PRDM1, ZNF318, SLC1A5, CDAN1, RPS6KA6, B3GNT9, NLGN2, IGSF8, C5orf22, EHMT2, HEPH, CACNB2, SLC12A3, SALL3, ITGAM, SGK1, PLEKHG4B, PTCH1, FAM186B, GABBR1, LRTM3, H1-5, INPP5A, CHLSN, NDUFV3, EEFSEC, PRUNE2, EPHB4, BTBD9, FSD1, SLC5A11, CD4, DPEP2, MYRF, PITX1, NF1, TUBGCP6, FEZF1, HTRA3, DAPK1, NTM, ARSD, FBN2, XPO1, EDA, GGT5, AP1G2, ALDH6A1, APOB, IL15RA, KCNJ8, NYAP2, CHRNB3, OTOP1, TSGA10, CD1D, POU6F2, NECTIN3, NAV3, NTNG1, STAT5A, DNAJC28, EXOC1, NOTCH1, DXO, NPIPB5, CERS4, PIGK, CSMD3, DNAH5, ADGRV1, ATF6B, NRCAM, ESR1, ATN1, ECM1, GRIA2, BCL6, ZNF292, TMEM135, THBS4, CD83, SURF2, ZBTB22, VAX2, C3, TWIST1, LRRIQ1, USP17L1, ROCK1, NME7, IQSEC1, CLDN2, TAS1R3, MTUS1, SMARCA4, CSRNP2, MME, ADCY10, PPAN, GRHPR, ZBTB2, TAAR6, FBXO11, LAMA1, NOS3, LAMC3, PIM2, SLC22A6, TMEM184A, JAK2, NUP205, SPINT2, CBLB, MARCHF10, ZNF556, MADD, DLGAP1, OSBPL9, LY75, HSD17B3, TBL1XR1, SCARA3, FUBP1, OR10AD1, C2orf81, ESYT1, TOX3, GATA1, TMEM115, ODAD1, MYH7B, DMRT2, AGTPBP1, TSPY3, ZNF780B, ATP7A, PPP2R5E, MESP1, NFKBIL1, NPR3, HSDL2, ZNF775, GPANK1, CHRM5, NIBAN2, BICD2, NCKAP1L, MAD1L1, RDH8, TUT1, ZNF746, TNRC18, STAP2, CADM2, ZBTB9, GANC, KANK4, KLHL14, CHRND, MEX3D, NPM1, HARS2, NPY5R, DLX5, OLFM3, POP1, PROSER1, CIZ1, ARMC2, BICC1, CD79B, PTPRG, ESPL1, SLC9A1, PCYOX1L, MAP3K14, FLCN, STC1, ROR2, RNF152, FBXW7, GPR37, GLG1, ARHGEF11, CCDC136, CD19, IRGC, HELB, CDH20, SLC12A9, EXOC4, RC3H2, DTNB, OTOP2, SLC26A4, NCK1, C1QTNF4, SBK1, RBM24, IKZF1, EBAG9, AFDN, TUBA3D, LRIG1, MYO1G, VPS52, TSPYL6, SOX30, CELSR3, DRC10, C8orf74, TPM1, MRPL45, MGAT5B, A2M, PRMT1, PLK5, TAAR5, SEC24C, KRTAP26-1, FOXL2, TINAG, COL6A3, PRKCD, ART3, OAF, LRP2BP, VPS13D, STAG2, MPP3, SUPV3L1, ZNF704, HOXC13, FAS, GIGYF1, NOXA1, PRKN, EVA1A, HTT, ESPN, ENPP1, KMT2D, OSBPL10, ZNF804B, MYO3A, GFI1B, PATJ, HHIPL2, HSPA5, PHF6, GRIN2C, SPEN, PAN3, VCPIP1, SASH3, FBRS, CYRIB, SLC68A1, MYB, DMD, SYNJ2, KIFC1, FAM47C, POLD1, MUC12, RXYLT1, CIITA, PLCG2, PRSS36, JADE1, CD163L1, CHSY3, RRAGB, CD93, CSMD2, PCBP2, ALDH4A1, RBM15, BMPR1B, MXRA5, CALCR, GAB3, BAP1, XKR5, IFT80, PRPF40B, PCDHB16, PPP6R2, HIVEP2, LRRC55, WDR19, FRMD7, NGEF, BLTP3A, TENM3, LRP5, ATP10B, ACSM1, FAM120A, BRINP1, RUNX1, CACNA1B, HLA-DPB1, SNED1, IRF4, ABHD6, RUFY2, SP2, RYR1, ENTPD4, SLC25A11, MRPL51, DDAH1, H1-4, PHACTR1, NDUFS1, PRPF8, PRAG1, ADCYAP1R1, MGA, NFX1, CNOT11, PDHA1, FOXD4L4, KLRD1, CDH1, KRT33B, ICAM3, PHKA2, TET2, USP5, BPIFB6, ATP13A5, FGD6, CHAC1, UGT3A2, AXIN1, IGSF9B, NRSN2, CIC, ACAD11, BRME1, KCNJ9, DBNDD2, DPYSL4, ESX1, KIT, PTER, AMER1, SOX7, BTG4, NPY2R, RBMX2, CUL7, AFF2, CMTR1, INPP4B, ANKRD18B, BIRC3, CD207, PLCD1, MRPL28, OR10G4, CASP8AP2, EPHA10, ICAM1, STX11, NHS, PPP2R3C, SLC27A6, GRIN3B, PRSS56, TBL1X, OR1S2, PXDNL, OTUB2, FOXD1, KCNH1, DQX1, HTR3D, PDPR, ADGRA3, NVL, ANKRD34B, RDH12, MFSD11, AACS, RAD51B, CHRNB4, ARFGEF2, TRPV5, ZFP57, GOLGB1, ARHGAP18, HERC5, DCC, H2BC4, ZNF837, EFEMP2, HR, MYO3B, LRRC61, H4C16, CTBP1, ZFYVE26, FOXD4L3, OGDH, IL13RA2, GRM7, MAGEB16, COL4A3, CSF1R, CARNS1, NSD1, REL, ETV1, BTK, FCRL3, H3C13, DUSP2, COG6, XKR4, SERPIND1, DDIAS, ELMO1, SLITRK3, OGFR, ACTR8, PGCKA1, RALGAPB, PLEKHG3, ADGRL4, TSHR, PCDHA3, SIRPD, MYD88, TP53BP1, PLCD3, NCAN, STK32C, HGF, ALDH3A1, FLT3, ITPKB, PCDHGA7, ORMDL1, SPTBN1, PAX1, TIGD4, BET1, AZGP1, SLC4A11, HEMGN, MYORG, SGSM2, ARID1B, CLVS2, COL25A1, C6orf136, SPINK5, RB1, SETD2, PDZD4, IQSEC2, PADI2, H2BC12, TP63, FBXO38, ALPK2, SLC7A13, ARHGAP36, FAM90A24, BAG1, KAT6A, SGPP1, ZNF646, POFUT3, ZNF500, FBXO17, SCAND3, PCK2, SMAD1, KLF1, GPAT4, CLTC, ATXN2, CLPX, PALM2AKAP2, ABCB6, KRT6B, OR2A25, CUBN, LCK, SLC4A2, ATP2C1, KIF9, SGCB, CHST2, SPIRE2, SETBP1, SLC22A1, GPR141, FAM174C, C22orf23, PRSS53, CYRIA, STAG1, SLC52A3, RYR3, RGS22, OR1D2, RADIL, EDN3, ARHGEF17, KLRG2, CEP250, CCR5, CTSF, NDN, ZNF319, PRMT5, MAPK8IP3, KLF13, TNIP3, CITED2, F2R, CCM2, IL16, EYS, AP3B1, GRSF1, DDI2, ZACN, ATG3, TSKS, ABCA2, BCAR1, MDN1, KIAA0825, GTF2E1, YY1AP1, AKT1, DAXX, LIPE, PRAM1, PTN, CSMD1, ACAP3, NBEAL1, GRIN2B, ODAD4, ZC3H12D, PIEZO2, PABPC1, TSLIG2, ZNF749, EIF4A2, EML3, COL15A1, H2BC21, FKBP10, TMED8, ATRX, EBF1, TAF1L, DDHD2, SLC7A14, ADAM9, CPA2, FOLR2, SECISBP2, ZNF451, TAF6, NPAS4, SPART, CCDC22, PIK3CA, FNTB, ASCC2, FBXW10, RNF213, MSH3, ACOX3, EP300, MUC4, MGAT1, GNAI2, SV2B, NCKAP5, SPAAR, TSPO2, SEC23IP, MCPH1, SRMS, KEL, TARS3, CYLD, WT1, C6orf89, DKK4, WASHC5, MC1R, HARS1, ALMS1, C6orf15, PPP2R1A, LATS2, APC2, PNPLA7, POMT1, PGBD4, RUVBL2, GHRL, KPRP, DEDD, DNAJC5G, MICA, MAOA, HLA-DQA2, CD86, MSH2, PHKA1, JAK1, GATAD2A, FZD10, FREM2, FKBP6, OR2M2, CBLN1, GARIN5B, TESK1, GTPBP2, LRRTM2, NUP58, SACK1H, KIAA1958, ANKLE1, TNNI3K, FCGRT, SLC25A30, SENP7, BCL10, FUT5, TLE1, NOTCH2, MAL2, WWC1, PDIA2, LRRTM4, LGALS9B, MRPS34, HNF1A, PRRT1B, COQ2, BLTP2, KLF2, TAF1, GALNT9, SLFN5, PBRM1, AP3S1, SEZ6L, SLC45A2, IL2RB, GID8, ETFA, NXF3, ZNF624, S1PR1, TENT4B, PINX1, TNXB, TM9SF1, GEMIN8, MTSS2, EPHA2, ABCF3, FFAR1, GSTM4, RNFT1, ZBTB17, HSPA12B, KLHL17, SLC26A3, PTGER1, ADRB1, SAMTOR, KLHDC10, OR10C1, MUC22, KNDC1, ZBTB16, IDH1, PCYT1A, MSH6, SLC38A11, BCL7A, CBARP, FTSJ1, TENM1, SLC25A43, TUBA8, KMT2B, ZBTB47, RHOA, DSCAML1, TNFAIP3, CTCF, DIMT1, PRG4, BRS3, TEX15, EPB41, PTPRT, ICE1, ZNF827, ACTR1B, CFAP99, UPK3A, FPGS, NSD3, VWA5B2, PLXNB3, GCLC, BTBD2, XRN2, FZD3, PCDHGA8, SF3A2, CEP72, EMCN, RFX1, APC, KLHL33, TRPA1, TBCEL, SLC2A4, SLC38A9, CNTRL, ARHGEF10, DAAM2, ZNF462, BTG2, FAF1, RNF31, AGPAT3, CD200R1L, TSPYL5, FSTL4, PCDHA11, LRBA, MAP3K1, CDHR3, ADRB2, TCF12, IGLL5, UNC5D, CTSB, CDKN1B, PDGFRA, LDOC1, P3H2, CDC73, ARMCX2, TPD52L3, ICA1, MUC6, MITF, SLX4, GPR153, RAD54B, SLC5A1, CTNNB1, NR0B1, PPP1R9B, PKNOX2, PCDHGA2, PAX5, CRYBG1, FSCN1, NFKBIA, PCDHA7, CNTNAP2, S1PR2, KCNS1, COL12A1, DNAH1, C1orf56, AMOTL2, STK17A, RAC2, GRM1, ATF7IP, ACTRT1, HCFC1, SPDYE6, ZKSCAN2, OLFM4, DOCK4, PLEKHH3, GSAP, TREM2, RPTOR, PLAA, ZNF561, IRF2BP2, TUB, RGL2, MINDY4B, MRPL44, AFF1, ATRNL1, CPZ, AKAP17A, LCE5A, ZNF610, KIRREL2, BCR, TTC21A, NCOR1, UBE3D, INTS2, UMOD, EGFR, AR, RIPPLY3, EFHC2, COL13A1, SHANK3, ARHGAP33, LRP4, ALS2

Column: BLOODA_ADV-2025-016002-mmc6.xlsx-SCNA-Gene
Genes (40): H1-2, H2AC17, CSNK2B, SGK1, CD83, MYD88, PIK3CA, PIM1, GATA2, H1-3, PBRM1, FOXL2, SETD2, H1-4, ARID1B, DAXX, MUC4, KLHL6, CCR6, CMTM6, VHL, NFKBIE, BAP1, CDC50A, TBL1XR1, MLH1, LTB, H2BC12, HLA-B, NOTCH1, CDKN2A, H2AC6, TNFAIP3, H3C2, HLA-A, CTNNB1, H1-5, PRDM1, RHOA, TNFRSF14
